Paper: PMC4018277
Gene lists read by software from the paper's tables and supplementary files (Rummagene). Names were converted to human gene symbols, whatever the organism studied; row order is not kept.

Column: pone.0097078.s007.xls-Suppl_data-1-Unnamed_1
Caption: and p<0.003 identified 39 up-regulated and 17 down-regulated annotated probe sets in null responders (**Data S1**)  List of gene probe sets up- and down-regulated in sustained virological responders (SVR) and relapsers compared with those in null responders. (XLS)  Click here for additional data file
Genes (45): ACSM3, ACTR3C, AEBP1, AKAP10, ANKHD1, ATF7IP, ATP5F1C, B2M, CALD1, CCZ1B, CDKN1A, CYP3A4, CYP3A43, CYP3A7, DCAF8, DCUN1D1, EIF2S1, EIF3B, GJA1, GSPT1, INSIG1, LPP, MAP3K8, MPHOSPH9, NDUFS1, NUB1, PDCD6, PHYKPL, PSME4, RPS27, SMIM14, SNRPN, SPATS2L, SPRYD7, STAT2, TASOR2, TMEM135, TMEM178A, TRA2A, TRAPPC10, XAF1, ZFX, ZFYVE16, ZNF827, ZSCAN25
